Paper: PMC10791940
Source: Rummagene, which extracts columns of genes from supplementary tables. Genes are given as human symbols even where the study used another organism, and not in the table's order.

Column: fnmol-16-1303718.nxml-TABLE_3-Protein
Genes (6): CNP, GJB1, MAG, MAL, MOBP, MOG

Column: Table_1.XLSX-tabula_muris-Genes
Genes (12): ACOT1, ADAMTS16, APOD, CISD1, FZD9, MAL, RHOC, SEPHS2, SLC6A6, TMEM278, TNNC2, UBC
